Paper: PMC9122833
Source: Rummagene, which extracts columns of genes from supplementary tables. Genes are given as human symbols even where the study used another organism, and not in the table's order.

Column: LSA-2021-01319_TableS2.xlsx-Sheet_1-Supplementary_Table_2_DDR_genes_with_deleterious_variants
Genes (169): ALKBH2, ALKBH3, APEX1, ATM, ATR, ATRIP, BABAM1, BARD1, BIVM-ERCC5, BLM, BRCA1, BRCA2, BRIP1, CCNH, CDK7, CHEK1, CHEK2, CUL4A, DCLRE1C, DDB1, DDB2, DNA2, DNTT, EME1, EME2, ERCC1, ERCC2, ERCC3, ERCC4, ERCC5, ERCC6, ERCC8, EXO1, FAAP100, FAAP24, FAN1, FANCA, FANCC, FANCD2, FANCE, FANCF, FANCG, FANCI, FANCL, FANCM, FEN1, GTF2H1, GTF2H2, GTF2H2C, GTF2H3, GTF2H5, HES1, HMGB1, HUS1, LIG1, LIG3, LIG4, MBD4, MCM2, MCM3, MCM4, MCM5, MCM6, MCM7, MDC1, MGMT, MLH1, MLH3, MNAT1, MPG, MRE11, MSH2, MSH3, MSH6, MUS81, MUTYH, NBN, NEIL1, NEIL2, NEIL3, NHEJ1, NTHL1, OGG1, PALB2, PARP1, PARP2, PARP3, PARP4, PCNA, PER1, PMS2, POLA2, POLB, POLD1, POLD2, POLD3, POLD4, POLE, POLE2, POLE3, POLE4, POLH, POLI, POLK, POLL, POLM, POLN, PRIM1, PRIM2, PRKDC, RAD1, RAD17, RAD23A, RAD23B, RAD50, RAD51, RAD51B, RAD51C, RAD51D, RAD52, RAD54B, RAD54L, RAD9A, RBBP8, RBX1, REV1, REV3L, RFC1, RFC2, RFC3, RFC4, RFC5, RIF1, RMI1, RMI2, RNASEH1, RNASEH2A, RNASEH2B, RNASEH2C, RPA1, RPA2, RPA3, SEM1, SLX1A, SLX1B, SLX4, SMUG1, SSBP1, SYCP3, TDG, TELO2, TOP3A, TOP3B, TOPBP1, TP53, TP53BP1, UBE2T, UIMC1, UNG, USP1, WDR48, XPA, XPC, XRCC1, XRCC2, XRCC3, XRCC4, XRCC5, XRCC6

Column: LSA-2021-01319_TableS3.xlsx-S3A-Unnamed_7
Genes (75): ATM, ATR, ATRIP, BARD1, BIVM-ERCC5, BLM, BRCA1, BRCA2, BRIP1, CHEK2, DCLRE1C, DDB2, DNA2, ERCC1, ERCC2, ERCC3, ERCC4, ERCC5, ERCC6, ERCC8, EXO1, FAN1, FANCA, FANCC, FANCD2, FANCE, FANCF, FANCG, FANCI, FANCL, FANCM, GTF2H5, LIG4, MCM4, MLH1, MLH3, MRE11, MSH2, MSH3, MSH6, MUTYH, NBN, NHEJ1, NTHL1, PALB2, PCNA, PMS2, POLE, POLH, POLK, PRIM1, PRKDC, RAD50, RAD51, RAD51B, RAD51C, RAD51D, RBBP8, REV3L, RNASEH1, RNASEH2A, RNASEH2B, RNASEH2C, SLX4, SYCP3, TELO2, TOP3A, TP53, UIMC1, UNG, XPA, XPC, XRCC1, XRCC2, XRCC4

Column: LSA-2021-01319_TableS3.xlsx-S3B-Unnamed_7
Genes (57): ATM, ATR, BARD1, BIVM-ERCC5, BLM, BRCA1, BRCA2, BRIP1, CHEK2, DCLRE1C, DDB2, ERCC2, ERCC3, ERCC4, ERCC5, ERCC6, ERCC8, FAN1, FANCA, FANCC, FANCD2, FANCE, FANCF, FANCG, FANCI, FANCL, FANCM, LIG4, MCM5, MLH1, MRE11, MSH2, MSH3, MSH6, MUTYH, NBN, NHEJ1, NTHL1, PALB2, PMS2, POLH, PRIM1, RAD50, RAD51C, RAD51D, RAD54B, RAD54L, RNASEH2B, RNASEH2C, SLX4, TOP3A, TP53, UBE2T, XPA, XPC, XRCC2, XRCC4

Column: LSA-2021-01319_TableS3.xlsx-S3C-Unnamed_7
Genes (40): ATM, BARD1, BIVM-ERCC5, BLM, BRCA1, BRCA2, BRIP1, CHEK2, DCLRE1C, ERCC2, ERCC5, ERCC6, ERCC8, FANCA, FANCC, FANCD2, FANCF, FANCG, FANCI, FANCM, LIG4, MCM2, MRE11, MSH6, MUTYH, NBN, NTHL1, PALB2, PMS2, POLH, POLK, RAD50, RAD51C, RAD51D, RNASEH2A, SYCP3, TELO2, TP53, XPA, XPC

Column: LSA-2021-01319_TableS3.xlsx-S3D-Unnamed_7
Genes (35): ATM, BARD1, BLM, BRCA2, BRIP1, ERCC2, ERCC3, ERCC4, ERCC6, ERCC8, FAN1, FANCA, FANCC, FANCD2, FANCF, FANCG, FANCL, FANCM, GTF2H5, MLH1, MRE11, MSH3, MSH6, MUTYH, PALB2, PMS2, POLH, RAD50, RAD51C, RAD51D, RNASEH2A, SLX4, TP53, XPA, XPC

Column: LSA-2021-01319_TableS3.xlsx-S3E-Unnamed_7
Genes (22): ATM, BIVM-ERCC5, BRCA1, BRIP1, CHEK2, DNA2, ERCC2, ERCC4, ERCC5, ERCC6, FAN1, FANCA, FANCC, FANCD2, MUTYH, PMS2, RAD54L, RBBP8, RNASEH1, RNASEH2A, TOP3A, XPA

Column: LSA-2021-01319_TableS3.xlsx-S3F-Unnamed_7
Genes (19): ATM, BLM, BRCA1, CHEK2, ERCC1, ERCC2, ERCC6, FANCA, FANCC, FANCE, LIG4, MUTYH, PMS2, POLH, RAD50, RAD51D, RAD54L, SLX4, TOP3A

Column: LSA-2021-01319_TableS3.xlsx-S3G-Unnamed_7
Genes (8): BIVM-ERCC5, BRCA1, BRCA2, ERCC2, ERCC5, FANCD2, FANCE, RBBP8

Column: LSA-2021-01319_TableS1.xlsx-Sheet_1-Unnamed_7
Genes (81): ATM, ATR, ATRIP, BARD1, BIVM-ERCC5, BLM, BRCA1, BRCA2, BRIP1, CHEK2, DCLRE1C, DDB2, DNA2, ERCC1, ERCC2, ERCC3, ERCC4, ERCC5, ERCC6, ERCC8, EXO1, FAN1, FANCA, FANCC, FANCD2, FANCE, FANCF, FANCG, FANCI, FANCL, FANCM, GTF2H5, LIG4, MCM2, MCM4, MCM5, MLH1, MLH3, MRE11, MSH2, MSH3, MSH6, MUTYH, NBN, NHEJ1, NTHL1, OGG1, PALB2, PCNA, PMS2, POLE, POLH, POLK, PRIM1, PRKDC, RAD50, RAD51, RAD51B, RAD51C, RAD51D, RAD54B, RAD54L, RBBP8, REV3L, RNASEH1, RNASEH2A, RNASEH2B, RNASEH2C, SLX4, SYCP3, TELO2, TOP3A, TP53, UBE2T, UIMC1, UNG, XPA, XPC, XRCC1, XRCC2, XRCC4

Column: LSA-2021-01319_TableS4.xlsx-Shared-Unnamed_8
Genes (53): ATM, BARD1, BIVM-ERCC5, BLM, BRCA1, BRCA2, CHEK2, DCLRE1C, DDB2, DNA2, ERCC1, ERCC2, ERCC3, ERCC4, ERCC5, ERCC6, ERCC8, FAN1, FANCA, FANCC, FANCD2, FANCE, FANCF, FANCG, FANCI, FANCL, FANCM, LIG4, MCM4, MLH1, MRE11, MSH2, MSH3, MSH6, MUTYH, NBN, NTHL1, OGG1, PALB2, PMS2, POLH, PRKDC, RAD50, RAD51C, RAD51D, RBBP8, RNASEH2A, RNASEH2B, TOP3A, TP53, XPA, XPC, XRCC4

Column: LSA-2021-01319_TableS4.xlsx-Ethnic-specific-Unnamed_7
Genes (27): ATM, BARD1, BLM, BRCA1, BRCA2, CHEK2, ERCC2, ERCC6, ERCC8, FANCA, FANCC, FANCD2, FANCM, MCM4, MLH1, MRE11, MSH2, MSH3, MSH6, MUTYH, NBN, PMS2, PRKDC, RAD50, RAD51D, TP53, XPC

Column: LSA-2021-01319_TableS6.xlsx-Sheet1-Unnamed_1
Genes (69): ATM, ATR, BARD1, BIVM-ERCC5, BLM, BRCA1, BRCA2, BRIP1, CHEK2, DCLRE1C, DDB2, DNA2, ERCC1, ERCC2, ERCC3, ERCC4, ERCC5, ERCC6, ERCC8, FAN1, FANCA, FANCC, FANCD2, FANCE, FANCF, FANCG, FANCI, FANCL, FANCM, LIG4, MCM2, MCM4, MCM5, MLH1, MLH3, MRE11, MSH2, MSH3, MSH6, MUTYH, NBN, NTHL1, PALB2, PCNA, PMS2, POLE, POLH, PRKDC, RAD50, RAD51, RAD51C, RAD54L, RBBP8, RNASEH1, RNASEH2A, RNASEH2B, RNASEH2C, SLX4, SYCP3, TELO2, TOP3A, TP53, UBE2T, UNG, XPA, XPC, XRCC1, XRCC2, XRCC4
